Source: Rummagene, which extracts columns of genes from supplementary tables. Genes are given as human symbols even where the study used another organism, and not in the table's order.

Genes (10): CCT3 E2F1 INPPL1 INSIG1 PABPN1 PKM PRMT5 PTBP1 TRIM25 YAP1
Column: ADVS-11-2303570.nxml--Interactor

Paper: PMC10767464
